Paper: PMC2275105
Gene lists read by software from the paper's tables and supplementary files (Rummagene). Names were converted to human gene symbols, whatever the organism studied; row order is not kept.

Column: nar_gkn007_nar-02436-met-s-2007-File004.xls-scores_names-Gene_Symbol
Caption: [Supplementary Data]
Genes (333): ABCD4, ACAD8, ACOT1, ACOT2, ACOT4, ACRV1, ACTN1, ACTR10, ACYP1, ADAM20, ADAM21, ADAMTS15, ADAMTS8, ADGB, ADGRG6, AHSA1, AIG1, AKAP12, AKAP5, ALDH6A1, ALKBH1, AP5M1, APLP2, AREL1, ARF6, ARFGEF3, ARG2, ARHGAP32, ARHGEF12, ARID4A, ATL1, ATP6V1D, B3GAT1, BARX2, BATF, BCLAF1, BMP4, C14orf39, CDKL1, CDKN3, CDON, CGRRF1, CHEK1, CHURC1, CITED2, CLDN20, CLEC14A, CNIH1, CNKSR3, COQ6, CRTAM, DAAM1, DACT1, DCPS, DDHD1, DHRS7, DLGAP5, DLST, DMAC2L, DORIP1, DPF3, EIF2B2, EIF2S1, ENTPD5, EPM2A, ERG28, ERH, ERO1A, ESAM, ESR1, ESR2, ESRRB, ETS1, EXD2, EXOC5, FANCM, FBXO30, FBXO33, FBXO34, FBXO5, FERMT2, FEZ1, FKBP3, FLI1, FLVCR2, FNTB, FOS, FOXA1, FRMD6, FUCA2, FUT8, FYRD1, GALNT16, GCH1, GINM1, GMFB, GNG2, GNPNAT1, GPATCH2L, GPHN, GPR135, GPX2, GRIK4, GRM1, GSTZ1, HECA, HIF1A, HIVEP2, HSPA2, HSPA8, IFNGR1, IL20RA, IL22RA2, IPCEF1, IRF2BPL, IYD, JAM3, KATNA1, KCNH5, KCNJ1, KCNJ5, KIRREL3, KLHL28, KTN1, L2HGDH, LATS1, LGALS3, LRP11, LRR1, LTBP2, MAP3K5, MAP3K9, MAP4K5, MAP7, MAX, MBIP, MDGA2, MED6, MGAT2, MIA2, MIS18BP1, MLH3, MNAT1, MTHFD1, MTHFD1L, NCAPD3, NEK9, NEMF, NFRKB, NGB, NID2, NIN, NKX2-1, NKX2-8, NMBR, NOX3, NOXRED1, NPC2, NRGN, NRXN3, NUMB, NUP43, OLIG3, OPCML, OPRM1, OR10G4, OR10G7, OR10G8, OR10G9, OR10S1, OR4D5, OR6M1, OR6T1, OR6X1, OR8A1, OR8B12, OR8B2, OR8B3, OR8B4, OR8B8, OR8D1, OR8D2, OR8D4, OR8G5, OTX2, PALS1, PANX3, PAPLN, PAX9, PBOV1, PCMT1, PCNX1, PCNX4, PDE7B, PELI2, PERP, PEX3, PEX7, PGF, PHACTR2, PIGH, PKNOX2, PLAGL1, PLEK2, PLEKHG3, PNMA1, PNN, POLE2, POMT2, POU2F3, PPIL4, PPM1A, PPP1R14C, PPP2R5E, PRDM10, PRKCH, PRPF39, PSEN1, PSMA3, PSMC6, PTGDR, PTGER2, PTGR2, PUS3, PYGL, RAB15, RAB32, RAD51B, RAET1E, RAET1G, RAET1L, RALGAPA1, RBM25, RDH11, RDH12, REPS1, RGS17, RGS6, RHOJ, ROBO3, ROBO4, RPL10L, RPL36AL, RPS29, RPS6KL1, RTN1, RTRAF, SAMD4A, SASH1, SAV1, SC5D, SCAF8, SCN3B, SEC23A, SF3B5, SGPP1, SHPRH, SIAE, SIPA1L1, SIX1, SIX4, SIX6, SLC10A1, SLC25A21, SLC39A9, SLC8A3, SMOC1, SNAPC1, SNW1, SNX19, SOCS4, SORL1, SPA17, SPTB, SPTLC2, SRPRA, SRSF5, SSTR1, ST14, ST3GAL4, STT3A, STX11, STXBP5, STYX, SUMO4, SUSD6, SYNE1, SYNE2, SYNJ2BP, TAB2, TBCEL, TECTA, TGFB3, THYN1, TIAM2, TIMM9, TIRAP, TLCD5, TMED10, TMED8, TMEM260, TMEM63C, TMX1, TNFAIP3, TOGARAM1, TRAPPC6B, TRIM9, TTC6, TTLL5, TXNDC16, UBASH3B, ULBP1, ULBP2, ULBP3, UST, VASH1, VIP, VRTN, VSIG2, VSX2, VTI1B, VWA5A, WDHD1, YLPM1, ZBTB1, ZBTB2, ZBTB25, ZBTB44, ZFP36L1, ZFYVE1, ZFYVE26, ZNF202, ZNF410

Column: nar_gkn007_nar-02436-met-s-2007-File005.xls-Sheet1-Unnamed_0
Caption: [Supplementary Data]
Genes (114): ABCA1, ABCA2, ABCB1, ACE, ADAM10, ADAP1, ADRB1, AGRN, ALOX12, ALOX15, AMIGO2, APBA3, APH1A, APP, APPBP2, AQP1, AQP4, ATP5F1A, BACE1, BACE2, BCHE, BDKRB2, C5AR1, CASP7, CCL2, CCN2, CD36, CDK5R1, CFTR, CHRM2, CHRNA3, CHRNA4, CHRNA7, CHRNB2, CNR2, COL25A1, COMT, CRYAB, CSF1, CTNNB1, CYBB, CYP19A1, CYP46A1, CYP7B1, DBN1, DHCR24, DRD3, ESR1, ESR2, FAAH, FAS, FLOT1, GGA1, GNAS, GRIN1, HFE, HMOX1, HSD17B10, HSPG2, HTR2A, HTR2C, HTR6, ICAM1, ITGAM, ITGAV, ITGB1, KCNIP3, LDLR, LHCGR, LPL, LRP1, LRRC15, MAOB, MAPT, MELTF, MME, MSR1, MTNR1A, MTOR, NCSTN, NGFR, NOS1, NOTCH1, NRG1, OLR1, PDGFA, PRNP, PSEN1, PSEN2, PSENEN, PTGER2, PTGS1, PTGS2, RAF1, SEL1L, SIGMAR1, SLC18A2, SLC30A1, SLC30A4, SLC30A6, SLC6A4, SOD2, SORL1, SPPL2C, STX8, TIMP1, TIMP2, TMED10, TNF, TNFAIP1, TNFRSF1B, TNFSF10, TSC2, VEGFA

Column: gkn007.nxml--Unnamed_0
Caption: GO terms and ‘body mass index’ or ‘BMI’ in Entrez Gene are shown in **Table 7**  Enriched GO terms cross-referenced with occurrence of term body mass index or BMI in Entrez Gene and OMIMGeneACEADRB1ADRB2ADRB3AGTAPOC3BDNFCYP17A1DGAT1DRD4ENPP1ESR1IL1RNIL6INSLEPLEPRLPLMAOANR3C1NTRK2PPARAPPARDPPARGPPP1R3ASERPINE1SORBS1TFRCTGFBITNFTNFRSF1BUCP1UCP3VDR
Genes (34): ACE, ADRB1, ADRB2, ADRB3, AGT, APOC3, BDNF, CYP17A1, DGAT1, DRD4, ENPP1, ESR1, IL1RN, IL6, INS, LEP, LEPR, LPL, MAOA, NR3C1, NTRK2, PPARA, PPARD, PPARG, PPP1R3A, SERPINE1, SORBS1, TFRC, TGFBI, TNF, TNFRSF1B, UCP1, UCP3, VDR
